Paper: PMC10212712
Gene lists read by software from the paper's tables and supplementary files (Rummagene). Names were converted to human gene symbols, whatever the organism studied; row order is not kept.

Column: CPR-56-e13434-s006.docx-0-Antibody
Caption: Cells were incubated in block solution 1‐diluted primary antibodies at 4°C overnight (see Table **S1**)  TABLE S1. Antibodies  Click here for additional data file
Genes (14): FOXG1, GATA3, GFAP, MAP2, NANOG, NEFL, PAX8, POU5F1, S100B, SOX1, SOX2, SOX9, SPARCL1, SYP
